Source: Rummagene, which extracts columns of genes from supplementary tables. Genes are given as human symbols even where the study used another organism, and not in the table's order.

Genes (9): SCG5, CD3G, ITPKB, LTA, UBASH3A, IL24, EPHB3, MFSD1, CD8B
Column: pone.0107653.s008.xlsx-Supplementary_Table_4-Unnamed_4; pone.0107653.s005.docx-0-Gene
Caption: **Table S4**  Selected CGs/genes for pyrosequencing. (XLSX)  Click here for additional data file

Genes (699): RCBTB2, RBM17, FNDC3B, DHRS3, PFDN2, C4orf51, IFT43, TNFAIP8, BCL2L14, EXOC1, MGMT, PITPNM2, LRRC41, CD8A, P2RX1, PPM1M, CXCR6, KCNC1, SH3RF1, HPSE, RCOR2, CRTAM, CD5, MAML2, CLDN1, HOXB3, TNS3, FAM20A, MYB, CLEC4A, MTX1, PANK4, NIPA2, TMEM278, ASAP1, SCG5, AGO2, TESPA1, HTRA4, PGM1, TYROBP, LZTFL1, TCIRG1, NHLRC1, GTF3C5, IL12RB2, TMEM177, CHD6, LRIG1, CSGALNACT1, SYK, C1orf53, GLB1L2, TRIO, TTYH3, HOXB6, UCP3, PHYH, MAP3K7CL, CD22, ATP4B, EMB, DCANP1, KNDC1, BANP, IL19, ADAP1, IER3, EPX, IL1R2, CSF3R, PNPLA2, MFSD12, ASXL1, SLFN12L, TAGLN3, WIPF1, NCOR2, RPS6KA1, CFAP74, KCNG2, LAX1, MTERF4, ZBTB1, PTCH2, TMEM156, GPR21, ADAMTS1, MCM2, TP53BP2, MGA, WFDC3, TOLLIP, OR5AU1, INPP4B, ZC3H11D, CCDC152, IL10, LTBR, RNF39, SIRPA, TNFRSF10D, CAPZB, LCP2, G6PC3, GAS2L3, HHLA1, KCNA3, AGFG2, CLSTN1, SCIMP, WDR24, FAM169A, DCTN2, MEFV, GIMAP4, ADGRF1, PBX3, LY6H, DTX1, DIABLO, MCF2L, FYN, CCDC85C, UNC93B1, CBFA2T3, PRCP, SARDH, SLC67A1, SORL1, TMEM235, ZFP36, DCDC2B, CLDN9, AHDC1, HMGN2, PCBP1, MCFD2, FASLG, GMPR, CD3G, HECA, BCL11B, CKM, TAP2, CARMIL2, F2RL2, ARHGAP45, CYFIP1, LPCAT1, NRP2, LBH, GSTCD, FBXL4, CHSY1, USP47, CD247, STAM, MROH6, HSPA8, PTTG1IP, COG1, MMP17, BCL2L1, NINJ2, CHD5, ZFPM1, SLC6A18, SRSF5, TAP1, MED21, SMARCA4, CYP2W1, CR1, PLEKHG3, NFATC1, IFFO1, MPI, ISCU, ARL4C, NCALD, SLC6A3, SRGN, IRF1, MOG, CPNE5, EPHB3, GAA, JAM3, IER5, SPI1, WDFY1, TRAT1, PLK3, NADK, RIPK4, RNH1, ZNF124, RUSC2, CAPN2, EID3, TECPR1, ACTR3, IL24, GRPEL2, PEBP1, BMI1, CDC6, GNA13, ZMAT4, TMEM239, EPB41, ABHD16B, OXNAD1, DNAJB1, SLFN5, SLC25A4, IFTAP, LYRM9, SLFN12, HPGDS, CTSZ, IFI30, PRR33, SCT, GALNT14, CYCS, RGS1, TCF7, DAB1, KCNK7, EFNB2, SERPINE3, PPP1R2, NEDD1, HIVEP2, FAM114A1, CHRNA6, CTLA4, CRYZL1, SLC39A11, C4BPA, ZNF516, IPMK, C10orf105, ARHGEF1, ANKRD40CL, TRIM31, JAML, NTAN1, ABCC1, TCP11L1, HPR, MUC2, AZU1, TTLL4, CCDC7, MPO, PRMT2, LMO2, SARS2, MAP4K4, NSD1, FOXO3, IL1RAP, GPR3, RGL2, FNDC11, TMEM88, BMF, ZAP70, COL28A1, UVSSA, C13orf42, IL17REL, ALPG, ANTKMT, TRIP6, NLRP3, DENND2D, RASA3, MSRA, LRRC8D, MS4A15, STK17A, TMEM150B, SH3TC1, RFX1, IFFO2, PGPEP1L, CRYBG2, CCR1, ZNF846, ZNF496, IGSF6, CA6, ABCC4, ACD, SKI, DYRK4, IL6ST, IL32, RAB8B, CFAP251, TERT, TASOR, CTBP1, RHOH, ZC3H12D, MAP2K3, PALD1, STK11, FBH1, SEC24D, ARAP3, GYPC, ANXA11, HIVEP3, GOPC, SLC2A4RG, TMEM45B, AEBP2, BNIP3, FAM174B, PTPRJ, TNFSF12-TNFSF13, UPF3A, KCNA2, LY96, PXK, ZNF250, RCAN3, SCNN1A, NUP210, TIMELESS, TUBGCP3, AKNAD1, CUBN, OLIG3, DDR1, TMEM94, ADSL, NIBAN1, PALM, TMEM109, TGFBR2, DFFA, DAZAP2, TRAPPC9, GAL, LTA, BLK, LZTS2, RGS10, AXIN2, BIK, GARIN3, CD200R1, ACOT7, HPS4, DHX16, S100A13, KIAA0513, TRIM61, MCM3, PTDSS1, SPSB1, MEST, IL21R, NISCH, RPAP2, ZNHIT1, INF2, TTC39C, H4C13, LRFN3, PTK2B, FLT1, KCNIP2, RALBP1, MTRFR, ID3, CLU, DEFB129, FPGT-TNNI3K, MBD4, TIGD2, BMP4, DEPDC1, IRF8, CMSS1, BAZ2B, TSPAN16, ARHGAP42, TMEM183A, ST6GALNAC1, IL7R, HSPB9, SYNGR1, RIN2, CDC25B, CCR7, ENDOD1, FAM167A, ARRDC1, CSK, ESPNL, PSAT1, CD300LB, PA2G4, NUDT16L1, RXRA, CXCL11, ASF1A, FGGY, BPGM, ELANE, GPR171, KLHL29, USP25, NUP43, TBC1D10C, FOXN2, ETV6, CDKN1A, INPP5A, KYAT3, TOP1MT, GIMAP7, PPCDC, ORAI2, TAF1B, GFI1B, DHX9, HERPUD2, GK5, P2RY12, HTR1D, MACROH2A1, WSCD2, AGTRAP, IQCN, URAD, BCLAF1, SP4, ITM2C, CAMKK2, TRPM4, KLF11, ASNSD1, QTMAN, STRN4, PLTP, STT3B, S100A8, DGKA, PCDHGA8, B2M, BRF2, ETFB, GPRIN3, LIMD1, PTP4A2, CYSTM1, TBXAS1, PRXL2B, ICOS, SHISA2, C5orf63, NUMB, SOCS1, NRF1, HNRNPAB, MYLIP, KCTD12, MUC5B, BCL7A, MINPP1, TMEM71, TSEN54, KRTAP12-4, ZSCAN25, GHRL, CHI3L2, ISG20, TCP10L, NXF1, LGALS12, ITPR1, CRAMP1, RUNX3, SLX9, SLC35G3, CLEC17A, TSC2, P2RY2, TTC7B, SLC39A1, SLC27A2, ADCY3, HPS3, SPACA3, ANKRD37, FBLN7, ELN, CD96, LIPA, KDM2A, SCARB2, FCGRT, PCIF1, KLF2, PCDHB8, CD300C, TTC19, KIF14, HIBADH, RASGRF2, RREB1, ZC3HAV1, ELOF1, SBNO2, TC2N, METTL22, MOSPD3, SELENOP, CHMP4B, KLHL8, TBL1XR1, TLR6, MDGA1, LCK, UBASH3A, HTRA1, TMEM204, CCDC149, EPC2, CD59, NSUN5, DIO1, SMNDC1, ACSF3, TUBB2B, RGS9BP, SGIP1, IFIT1B, MACC1, FUT4, KRT1, OSBPL5, SFXN5, AIP, CLCN1, MS4A3, ZFP57, MAP3K14, GPSM3, DOP1B, SEMA4A, CLASRP, ERP27, TFDP1, GJD4, HLA-E, SPICE1, ABCB9, VNN2, ARPC4, ATP5MG, MAP3K11, TNFSF13, CX3CR1, AQP12A, POLE, AVEN, ARID5A, IKZF1, GPR65, CHLSN, SIT1, SLC12A7, ETV3, GPR25, MAFA, EPHX2, YBX2, INPPL1, PRDM1, SPON2, CHRNA3, ZBTB32, KDM4B, CDC16, MCL1, PCK1, CMPK2, INPP4A, ZFP36L1, THEMIS, TNN, NEDD9, TSPAN14, AEN, SLFN13, SOD3, MS4A14, KLRG1, NECAB3, ENC1, TNFRSF1B, SAT2, SPMIP3, IGF1R, MAEA, BHMT2, RALGAPA2, DDX6, ACTRT2, IL12A, LITAF, DAGLB, HOXB2, LIME1, LAPTM5, PCNP, DISP3, MARVELD1, DNAJC7, TNFRSF19, LDLRAD4, GATA3, MSANTD1, RNMT, TREML2, SMURF1, PHC3, ADGRG3, OTULIN, CD2, VAMP3, SLC48A1, FAM133B, STK39, CACNA2D4, MRPS23, PYM1, KRT10, TRIM46, NLRC5, SUSD3, NFKBIA, NSMF, DOK3, LY9, PLCB2, CCDC88A, AP1M2, FGR, HLA-DOB, GP5, PARD3B, ZNF853, SYNGAP1, TRAPPC14, FBP2, PELI1, VOPP1, PDCD1, KLHL2, TRIM13, CD3E, ACP2, LRRC27, TENT5A, RRP8, IFITM1, COL11A2, HMHB1, SIRT7, MEAK7, ATXN7L1, CLINT1, TMEM245, ITPKB, TAB1, OR10P1, CD3D, TUT4, RAP2B, CDV3, ERLIN1, HSPBAP1, APBA3, SLC1A4, NR4A2, PPP6C, FXYD2, NDUFB7, TNNT1
Column: pone.0107653.s007.xlsx-Supplementary_Table_3-Unnamed_3
Caption: **Table S3**  1675 CGs significantly correlated with objective hardship levels (Storm32). (XLSX)  Click here for additional data file

Genes (698): ZNF853, TTC39C, CSF3R, ITM2C, FBXL4, CRYBG2, NFKBIA, ACOT7, ACTR3, ARAP3, ZFP36L1, G6PC3, PPM1M, ABCC1, TMEM150B, PCIF1, ORAI2, HNRNPAB, PTDSS1, TOLLIP, TTC19, FBH1, DAB1, KDM2A, PLCB2, NDUFB7, PTCH2, VAMP3, ARID5A, CYSTM1, KRT1, FAM20A, DISP3, RAP2B, SLC6A3, PLK3, SBNO2, GNA13, PCNP, SLC1A4, CCDC152, TIGD2, MTX1, RGS1, SLC25A4, LCP2, TGFBR2, CA6, CAPN2, NUMB, MACROH2A1, TLR6, TYROBP, SFXN5, ADAP1, PALM, MMP17, PEBP1, TNFAIP8, ACP2, MYLIP, CD96, GJD4, TENT5A, SARDH, PITPNM2, SCNN1A, GARIN3, RRP8, SP4, ADGRG3, RCAN3, TMEM239, LIME1, SAT2, SLFN13, TCP11L1, HPR, TSPAN14, DOP1B, HOXB3, TUBB2B, SLC67A1, FCGRT, ESPNL, KCNK7, HLA-E, MPI, TAF1B, LBH, KCNA3, TRPM4, CHI3L2, VOPP1, LZTS2, GAS2L3, MAP4K4, NADK, SPSB1, BAZ2B, MSRA, ELANE, ATP5MG, CR1, OSBPL5, CDV3, B2M, LY96, TNNI3K, NRF1, IKZF1, DHRS3, STT3B, MYB, OXNAD1, STAM, TRIO, CDKN1A, SCARB2, AZU1, PSAT1, ZNF124, ASXL1, ALPG, ISCU, IL17REL, TAB1, MAP2K3, IFI30, PCK1, GMPR, KLHL8, STK11, RBM17, PRMT2, SLC39A11, EFNA4-EFNA3, PTPRJ, MAFA, PALD1, HERPUD2, CAPZB, HPS3, TNN, SCG5, SPON2, CD5, OLIG3, GHRL, C1orf53, RCBTB2, FNDC3B, TP53BP2, SEC24D, GLB1L2, TNFRSF1B, GOPC, MCM2, FNDC11, TSC2, CMSS1, SELENOP, AQP12A, NUP210, MFSD12, TNNT1, GATA3, RUSC2, SKI, DGKA, STYXL2, CKM, TRAT1, GAA, DNAJB1, MRFAP1L2, CCR1, CD3D, FXYD2, STK39, OR5AU1, AHDC1, SLFN12L, ATXN7L1, FAM169A, CMPK2, FBP2, IL7R, MARVELD1, APBA3, CFAP251, FLT1, KNDC1, DIO1, KCNC1, FAM174B, ACTRT2, DCTN2, CD2, MED21, FBLN7, CCR7, ANKRD40CL, EMB, DIABLO, SLC35G3, GK5, IL12A, BIK, RASGRF2, BCLAF1, FGGY, ZSCAN25, TMEM235, CLDN1, CYP2W1, ID3, GIMAP7, AEN, CPNE5, TMEM245, LY6H, AXIN2, CD3E, EFNB2, NIBAN1, KLF11, ARHGEF1, RREB1, SLC48A1, IER3, ETV6, AGFG2, PANK4, MPO, DDX6, IER5, WSCD2, INPP4A, NRP2, IFTAP, KRTAP12-4, AEBP2, NSUN5, TERT, AGO2, CRYZL1, S100A13, IFITM1, TMEM94, ITPKB, LRFN3, DAZAP2, FAM133B, CCDC85C, ZNF496, CSK, MGMT, MCM3, P2RY12, MSANTD1, CX3CR1, CD3G, OTULIN, IL1RAP, ICOS, PCBP1, UPF3A, HPS4, EXOC1, IL12RB2, GSTCD, SLFN12, LAPTM5, TMEM278, PHYH, ENC1, DCANP1, HIVEP2, TMEM71, MUC2, TREML2, THEMIS, MAEA, ADSL, GYPC, PRDM1, STRN4, TESPA1, FAM240C, IGSF6, HECA, TECPR1, METTL22, MAP3K7CL, NFATC1, MEST, GPSM3, MEFV, USP47, NUP43, CFAP74, ZMAT4, NHLRC1, NIPA2, ARHGAP45, CHD6, CHSY1, PTP4A2, CDC25B, GPR3, TAGLN3, SMARCA4, ST6GALNAC1, DOK3, CBFA2T3, UBASH3A, KLRG1, VNN2, SMNDC1, TMEM183A, LZTFL1, CLEC4A, MUC5B, GP5, NUDT16L1, TCF7, MEAK7, SHISA2, TRIM31, ETFB, LTA, HMHB1, JAML, ABHD16B, CHRNA3, ZNF846, ACD, TMEM88, ERLIN1, ELOF1, TNFRSF10D, NLRC5, EPB41, DEPDC1, PNPLA2, INPPL1, MOG, FYN, F2RL2, STK17A, HHLA1, HIBADH, ANTKMT, NR4A2, S100A8, IRF8, KIF14, EPC2, HIVEP3, KYAT3, LGALS12, SPICE1, GIMAP4, MAP3K11, BHMT2, BCL2L14, RPAP2, ETV3, MGA, TRAPPC9, ISG20, TNFRSF19, CLEC17A, PXK, CD300LB, SOCS1, CXCR6, TMEM109, MS4A14, SPACA3, ZNHIT1, DNAJC7, ADAMTS1, P2RY2, ZBTB32, PGPEP1L, CD22, ZFP57, QTMAN, GPR25, COG1, BMF, C10orf105, CD300C, CLU, LPCAT1, P2RX1, PTK2B, CHMP4B, SLX9, TTC7B, AIP, PYM1, RAB8B, SH3RF1, TUT4, TBC1D10C, LRRC8D, UVSSA, MCFD2, CARMIL2, ERP27, ZFPM1, CAMKK2, HOXB2, MCL1, PFDN2, BCL7A, IL21R, DEFB129, SPMIP3, ZBTB1, CHD5, KCTD12, CTLA4, TBXAS1, WDFY1, JAM3, MTERF4, TMEM204, MROH6, WDR24, ABCC4, C13orf42, BPGM, PCDHB8, LITAF, MINPP1, DFFA, BANP, SCT, RXRA, ASNSD1, NTAN1, TAP1, PRCP, RIPK4, DAGLB, DYRK4, KCNIP2, INPP4B, AKNAD1, DTX1, RALGAPA2, NXF1, IFT43, PA2G4, LTBR, DCDC2B, RFX1, CD200R1, NEDD1, KLF2, RNMT, RUNX3, TBL1XR1, C5orf63, ARPC4, EPX, HTRA4, ASAP1, PARD3B, ZC3H11D, PHC3, BRF2, BCL2L1, TCP10L, FOXN2, BNIP3, BMI1, CDC16, LY9, NLRP3, SCIMP, TASOR, IL19, SLC39A1, PDCD1, KCNA2, MDGA1, IL6ST, LAX1, IFFO2, SRSF5, RCOR2, INF2, C4orf51, ACSF3, CSGALNACT1, UCP3, OR10P1, LRRC27, PELI1, ARL4C, FAM114A1, ZFP36, ANXA11, TSEN54, TFDP1, DHX9, RASA3, SIRT7, LRIG1, MRPS23, CDC6, MS4A15, KIAA0513, IL10, AGTRAP, NECAB3, CHLSN, GPR21, ABCB9, SLC6A18, TRIM13, POLE, EPHB3, HSPA8, RNF39, ITPR1, SEPTIN9, CLDN9, SYK, SMURF1, INPP5A, DDR1, IL32, URAD, RNH1, MAML2, HLA-DOB, TIMELESS, HTRA1, PPP6C, ZNF516, ATP4B, MOSPD3, BMP4, TTLL4, PLTP, CUBN, SEMA4A, SERPINE3, KRT10, EPHX2, IGF1R, BLK, SH3TC1, DHX16, GALNT14, CRAMP1, TAP2, CLASRP, TCIRG1, GTF3C5, PRXL2B, USP25, PTTG1IP, GPRIN3, TRAPPC14, SPI1, NCALD, SIT1, HTR1D, ZC3HAV1, CACNA2D4, TC2N, CCDC88A, CHRNA6, ELN, FUT4, KLHL2, COL11A2, NISCH, LRRC41, TOP1MT, ARRDC1, TSPAN16, RTP5, LYRM9, SLC27A2, IRF1, LOC124906010, TNS3, LIPA, ADGRF1, LIMD1, IQCN, CD8A, FAM167A, NCOR2, IFFO1, RGL2, SLFN5, NSD1, CXCL11, CRTAM, TMEM177, KCNG2, IFIT1B, AVEN, RPS6KA1, MACC1, GRPEL2, TRIM61, PBX3, TNFSF12-TNFSF13, NSMF, WFDC3, IPMK, SGIP1, BCL11B, CD59, TMEM45B, GPR171, GFI1B, SYNGAP1, CLCN1, CLINT1, TUBGCP3, SYNGR1, CD247, HMGN2, CCDC149, CTBP1, NINJ2, LCK, TMEM156, COL28A1, HSPBAP1, MCF2L, EID3, SLC12A7, IL24, PPP1R2, DENND2D, AP1M2, RGS9BP, PGM1, GAL, FOXO3, C4BPA, SLC2A4RG, PPCDC, ZNF250, MTRFR, SRGN, MBD4, TRIP6, IL1R2, SUSD3, ASF1A, SARS2, TNFSF13, NEDD9, GPR65, ADCY3, SOD3, PCDHGA8, PLEKHG3, ENDOD1, FASLG, TRIM46, ANKRD37, RALBP1, KLHL29, WIPF1, TTYH3, RHOH, LDLRAD4, HPSE, HPGDS, RIN2, MS4A3, CTSZ, HOXB6, CLSTN1, ZC3H12D, LMO2, SIRPA, FGR, ZAP70, KDM4B, MAP3K14, RGS10, SORL1, UNC93B1
Column: pone.0107653.s007.xlsx-Supplementary_Table_3-Unnamed_4
Caption: **Table S3**  1675 CGs significantly correlated with objective hardship levels (Storm32). (XLSX)  Click here for additional data file

Genes (154): MPI, IL19, E2F1, MTHFD1L, SCNN1A, ITK, IL1RAP, IL6ST, CKM, MAP3K11, BCL2, PIK3R2, MAPK14, IL7R, SAT2, LY96, CD22, PLCG1, INPP5A, FGR, TSEN54, PTPRE, FPGT, MPO, ADCY3, PRKAR1B, ITGB2, COL11A2, RPS6KA1, MAPKAPK2, BHMT2, MAP4K4, NRP2, FOXO3, PNPLA7, FLT1, MINPP1, MCL1, EPHB3, TLR6, DOCK1, PLCB2, RGS10, ARPC4, DIO1, TSC1, PIK3CD, URAD, HDAC5, CDYL, LCK, TIAM1, SP4, CD247, TYROBP, CDC25B, PSAT1, PPP2R5C, CCND2, UCP3, ANKFY1, CHMP4B, GNA13, ERBB3, ZC3HAV1, DDX6, CCR1, STAT5B, LAMA5, TERT, NADK, ACTR3, SLC1A4, SIRPA, GNA12, B2M, SGK1, MCM3, BLVRA, ZNF423, BLK, FASLG, DHDDS, LEF1, HDAC9, MAGI2, ETS1, NFKBIA, GNG7, PRKCH, PTK2B, CD28, F2RL2, CDH9, WIPF1, LPAR6, MAML2, IL1R2, ITPK1, LPIN1, TXNRD2, RALBP1, ACOT7, CSF3R, HPGDS, S100A8, MAP3K14, ADORA3, SOCS1, PPCDC, AKAP13, NCOR2, IGF1R, TGFBR2, CTBP1, NLRP3, EFNB2, IL36G, MICAL3, PDCD1, CR1, SET, RB1, CD3D, MED12L, CAPN8, FYN, ZAP70, PPP2R5E, PLEKHA2, PGM1, SARDH, SYK, TFDP1, CREB3L4, PDE11A, BCL2L1, IPMK, LTA, TCF7L2, TAF1B, GTF3C5, CAPN2, CDKN1A, PPM1G, CHSY1, HLA-E, GAA, ACSL6, ALDH1A2, MAPK10, NSD1, SHBG, RXRA
Column: pone.0107653.s009.xlsx-Supplementary_Table_5-Unnamed_3
Caption: **Table S5**  Pathway information. (XLSX)  Click here for additional data file

Genes (125): CD3G, STAT5B, IL19, CABLES1, ELMO1, CSF3R, HDAC9, COL18A1, CDK6, PPM1F, PRKCZ, AGO2, F2RL2, PLCB2, HLA-DOB, DOCK1, FOXO3, CD3E, TSC1, FASLG, IGF1R, CREB3L4, BIK, KCNJ15, UBAC2, BCL10, PPP2R5C, RXRA, MAPK14, LCP2, GNA12, PLK3, SGK1, PRKAG2, RB1, LCLAT1, ADCY3, HLA-E, RORA, PRR5L, TGFBR2, CTBP1, CAMKK2, CCR1, ITPK1, NFKBIA, PGM1, CSK, NOTCH4, FGR, RASSF5, ITGB2, CAPN2, MICAL3, SYK, BHMT2, PIK3CD, DHRS3, MAPK10, ERBB3, CD3D, PLCG1, TCF7L2, BCL2L1, E2F1, MAPT, LEF1, HTT, CD28, IL1RAP, TOLLIP, BMI1, CAPN8, TNFRSF1B, EXOC4, TLR6, ITSN1, TNFRSF10D, TRAF5, RPS6KA2, B2M, IFITM1, NR1H4, ICOS, P2RY14, ZAP70, CD247, PRKCH, PTK2B, PRKAR1B, RPS6KA1, MINPP1, LTA, MAP3K11, FYN, CD59, IL36G, TNNT1, TFDP1, FHIT, PRMT2, IL1R2, LY96, IL32, HP, PIK3R2, KAT6A, ACTR3, TRIO, CDKN1A, GNA13, IQGAP2, RUNX3, SAT2, SLC1A7, IPMK, PDE11A, EPB41, FLT1, ADORA3, MAP3K14, SOCS1, MADD, ABCC1, LCK
Column: pone.0107653.s009.xlsx-Supplementary_Table_5-Unnamed_4
Caption: **Table S5**  Pathway information. (XLSX)  Click here for additional data file

Genes (113): HDAC4, TSC1, RHOH, CD3E, PTK2B, MCL1, PLCG1, GNA13, RXRA, UBE2D3, PPP2R5C, TNS3, MAPT, ASIC2, CDH9, HLA-E, NFKBIA, E2F1, ACTR3, ICOS, ZNF423, ITPK1, NFATC1, SSH2, CCND2, INPP4A, PRKCH, DDR1, CREB3L4, PRKAR1B, RGS10, PRKAG2, IL36G, ADAMTS1, MPO, PIK3CD, ADCY3, CD28, FYN, ITGB2, CKM, STAT5B, ARPC4, ITPKB, TSPAN5, SET, SIRPA, RAG1, GAK, FHIT, C4BPA, DIO1, RAPGEF3, CDKN1A, IL24, TNFAIP3, EPHB3, CD3G, PAG1, MAP3K14, RPS6KA1, MAP3K11, PRKCZ, LCK, DTX1, PIK3R2, MAPK14, TOLLIP, GRK5, NCOR2, CRADD, CLU, TNFRSF1B, PNPLA2, LY96, TAP1, TFDP1, SYK, ITK, CSK, RAB5C, PLCB2, TNFSF12, SMARCA4, TRAF5, SEPTIN9, MMP17, CDC25B, CLDN9, LTA, TCF7L2, ZAP70, ARHGEF1, RB1, TYROBP, TLR6, HDAC5, MED21, PA2G4, IGF1R, GNA12, PTCH2, MAPK10, LEF1, PHC3, HLA-DOB, NLRC5, BCL2, FLT1, ARHGEF3, ITSN1, GNG7, CDK6
Column: pone.0107653.s009.xlsx-Supplementary_Table_5-Unnamed_5
Caption: **Table S5**  Pathway information. (XLSX)  Click here for additional data file

Genes (107): PA2G4, GNG7, TNFSF12, CSK, IL36G, FYB1, PDCD1, LCK, CD3E, PIK3CD, IRF1, PIK3R2, NR1H3, DOK3, PRKCH, CD36, EPHB3, NCOR2, AIP, BCL10, SMARCA4, JARID2, GNA13, MPO, ARPC4, FLT1, ACSL6, TERT, PRKCZ, ZC3HAV1, CDK6, HLA-DMB, CAPN8, TNS3, ITPR1, CLU, PTK2B, ARHGEF3, IPMK, SMURF1, ERBB3, CD3G, ITSN1, MAPK14, RHOH, E2F1, HLA-E, ARHGEF1, S100A8, INPP5A, WIPF1, BCL2, TNFRSF1B, TNFSF13, FOXO3, CHRNA6, IL32, TYROBP, HDAC4, SGK1, CACNA1C, CD28, NFATC1, STAT5B, TFDP1, PLCG1, CD3D, NRP2, GNA12, IL1RAP, CREB3L4, HLA-DOB, PRKAG2, AP1M2, RAB5C, ASAP1, MAPK10, ADCY3, MAPKAPK2, MGMT, MAP3K11, SYK, NR1H4, IL1R2, ASIC2, LTA, PPP2R5C, MMP17, VTI1A, ZAP70, NFKBIA, RAPGEF3, PRKAR1B, PPP2R5E, CAPN2, MAP4K4, NEDD9, CRADD, TNFAIP3, RPS6KA2, CCND2, PLCB2, RXRA, BCL2L1, P2RY12, LEF1, CDKN1A
Column: pone.0107653.s009.xlsx-Supplementary_Table_5-Unnamed_6
Caption: **Table S5**  Pathway information. (XLSX)  Click here for additional data file

Genes (99): PRKCZ, IGF1R, RPTOR, PCK1, PLCB2, CD8B, HP, CD36, GNA13, SMARCA4, HLA-E, TFDP1, MGMT, STAT5B, MMP17, CREB3L4, GATA3, HDAC4, DDR1, MPO, BCL2, NFKBIA, HLA-DMB, LTA, MAP3K11, RXRA, TGFBR2, GNG7, TNFAIP3, TNFSF13, PRKCH, PNPLA2, TCF7L2, RPS6KA2, PIK3CD, NFATC1, RAB5C, PRKAG2, PPP2R5C, LEF1, E2F1, FASLG, ZAP70, CAPN2, LCK, ITK, IL32, CSK, PRKAR1B, PA2G4, MAPK14, PIK3R2, SKI, IL12RB2, IL21R, IL1RAP, ARHGEF1, IL2RB, AHRR, RGS12, RAPGEF3, PTCH2, UCK2, FGR, ACTR3, SGK1, RPS6KA1, CD3E, MYLIP, MAPK10, CDC16, TNFRSF1B, LTBR, RCAN3, HDAC9, PLCG1, SYK, GNA12, PPP2R5E, PNOC, ARPC4, NR1H3, INPP4B, NCOR2, IL36G, FOXO3, CLDN1, ITPR1, BCL2L1, PALD1, FYN, DOCK1, ADCY3, CACNA1C, EXOC1, RHOH, PTK2B, PDCD1, CDKN1A
Column: pone.0107653.s009.xlsx-Supplementary_Table_5-Unnamed_7
Caption: **Table S5**  Pathway information. (XLSX)  Click here for additional data file

Genes (91): ITPR1, SMURF1, S100A8, GNA12, PRKCH, MAPT, PRKAG2, NFKBIA, DIABLO, PPP2R5E, CHRM5, ARHGEF3, CD36, RPS6KA2, GNG7, RHOH, FOXO3, PTCH2, PRKCZ, HLA-DOB, CD3D, STAT5B, HDAC5, TRAF5, ID3, ITSN1, CYFIP1, CDKN1A, TFDP1, MAPK14, NFATC1, PPM1F, RAG1, PDCD1, DNAJB6, SPI1, CREB3L4, BCL2, PCK1, TNFRSF1B, CLDN9, CLU, TGFBR2, EPB41, MMP17, ITGB2, SMARCA4, BCL2L1, HDAC4, PTK2B, ZAP70, AIP, ADCY3, PIK3R2, HIPK2, TLR6, MAPK10, CLINT1, GNA13, LTBR, CAPN2, CDK6, INPP5A, PRKAR1B, ERBB3, ACSL6, FASLG, TAP1, E2F1, IL1RAP, TNFAIP3, RB1, CACNA1C, NCOR2, PLCG1, DOCK1, HLA-DMB, PNPLA2, PLEKHA2, TCF7L2, IGF1R, PA2G4, CD3E, RAPGEF3, TRIO, IL1R2, ARHGEF1, PIK3CD, RSU1, RPS6KA1, PPP2R5C
Column: pone.0107653.s009.xlsx-Supplementary_Table_5-Unnamed_8
Caption: **Table S5**  Pathway information. (XLSX)  Click here for additional data file

Genes (88): CD3D, COL11A2, TCF7L2, TLR6, WIPF1, LEF1, MAPK10, CLDN1, EFNB2, HLA-DOB, P2RY12, MAGI2, RB1, SIRPA, PRKCZ, P2RY2, GNG7, TRAF5, ALDH1A2, PA2G4, CD8B, PPP2R5C, TGFBR2, PPP2R5E, MAPK14, E2F1, RPS6KA1, GNA13, TNFRSF1B, CDKN1A, IL36G, TAP1, PLCG1, ADCY3, BCL2, IL1RAP, CCND2, CREB3L4, NFATC1, BLVRA, AKAP13, STAM, HLA-E, STAT5B, CHRM5, HLA-DMB, PRKCH, PIK3CD, AIP, CDC25B, ITK, NFKBIA, PRKAR1B, TXNRD2, CD3G, BLK, MAPKAPK2, ABCC4, LY96, TNFAIP3, MAP4K4, ARPC4, ITPR1, ACTR3, GNA12, RCAN3, IQGAP2, PRKAG2, CLU, CDK6, TAP2, DOCK1, BCL2L1, LCP2, IL2RB, SET, COL18A1, FASLG, RHOH, CAPN2, PIK3R2, LTBR, IRF1, IL16, IL1R2, RPS6KA2, PPM1F, CD3E
Column: pone.0107653.s009.xlsx-Supplementary_Table_5-Unnamed_9
Caption: **Table S5**  Pathway information. (XLSX)  Click here for additional data file

Genes (78): PALD1, CD3G, CDK6, GNA13, STAT5B, ITGB2, NR1H3, CD3D, ACTR3, PIK3CD, FOXO3, TFDP1, SMARCA4, C4BPA, CREB3L4, PLCG1, IGF1R, SYK, PDE11A, CLINT1, PRKAG2, LCK, PRKCZ, PPP2R5C, S100A8, RHOH, RPS6KA2, NFKBIA, ITK, RGS12, PPM1F, ARHGEF1, HLA-DMB, P2RY14, BCL2, TCF7L2, RPS6KA1, TBL1XR1, ITPR1, E2F1, CDKN1A, COL11A2, CTLA4, NCOR2, ARPC4, IL36G, NFIA, SIRPA, PTCH2, HIP1, CD22, IL1RAP, TRAF5, TNFRSF1B, IL2RB, BCL10, PRKAR1B, COL18A1, LCP2, PNPLA7, NFATC1, MAPK14, PIK3R2, PRKCH, IL12RB2, MAPK10, GNG7, ALDH1A2, RPTOR, BLK, CDC25B, MAP4K4, PPP2R5E, IL1R2, MAPKAPK2, DOCK1, GHRL, FASLG
Column: pone.0107653.s009.xlsx-Supplementary_Table_5-Unnamed_10
Caption: **Table S5**  Pathway information. (XLSX)  Click here for additional data file

Genes (73): CD8B, S100A8, E2F1, SYK, LEF1, PPP2R5E, NFATC1, PRKAR1B, RPS6KA1, IL36G, DDR1, PIK3R2, PRKAG2, CD3G, CDK6, DNAJB6, PLCG1, IRF1, GNG7, LCK, CDC25B, ZAP70, DIABLO, AHRR, CD28, SMARCA4, PALD1, ITPR1, PIK3CD, RGS10, AZU1, PDE11A, RPS6KA2, CREB3L4, IL2RB, ARPC4, TRAF5, IGF1R, RXRA, GNA12, NFKBIA, BCL10, SRGAP3, PRKCH, EPHB3, BCL2, CLDN9, LTA, STAT5B, CDKN1A, HLA-DOB, CHRM5, MAPK10, KRT1, HIPK2, RHOH, ITPK1, CD3D, CAPN8, ITK, PPM1F, TAP2, PRKCZ, CLDN1, MAP4K4, MAPK14, WIPF1, FASLG, TNFRSF1B, DNAJB13, ARHGEF1, TIAM2, MMP17
Column: pone.0107653.s009.xlsx-Supplementary_Table_5-Unnamed_11
Caption: **Table S5**  Pathway information. (XLSX)  Click here for additional data file

Genes (64): PRKAG2, NCOR2, SYNGAP1, ITPR1, CD3D, CHRM5, GNA13, TGFBR2, TLR6, TCF7L2, ADCY3, BCL2, PRKCH, LCP2, HLA-DMB, ARHGEF3, ARHGDIB, E2F1, CLINT1, ZAP70, PPP2R5E, SET, CHRNA3, IL36G, TNFSF12, RAPGEF3, IL1RAP, CYFIP1, RAB8B, SPI1, GATA3, PPP2R5C, RXRA, PRKAR1B, GNG7, CDH9, IGF1R, MAPKAPK2, GML, IQGAP2, WIPF1, PRKCZ, P2RY12, PIK3CD, SYK, TNS3, CD3G, MAPK10, CD28, DIABLO, ABCC1, NFKBIA, HIP1, PIK3R2, MAPK14, CTLA4, RHOH, HDAC5, CREB3L4, BCL10, RPS6KA1, LTBR, ALDH1A2, MAFG
Column: pone.0107653.s009.xlsx-Supplementary_Table_5-Unnamed_12
Caption: **Table S5**  Pathway information. (XLSX)  Click here for additional data file

Genes (65): ARPC4, CHRNA3, TGFBR2, TP53BP2, CREB3L4, CDKN1A, FOXO3, SIRPA, ABCC4, FASLG, ARHGEF1, RPS6KA2, WIPF1, GNG7, MAPK10, CDK6, MCL1, BACH1, RALBP1, SET, GNA13, PIK3CD, CD3G, IPMK, MAGI2, RXRA, IL1RAP, LCK, PRKCH, HLA-DOB, PDE11A, TRAF5, PAG1, ALDH1A2, NFATC1, P2RY12, BCL2, IL1R2, PRKAG2, PRKAR1B, ANK1, PRKCZ, RTN4, MAP4K4, BCL10, PALD1, ITPR1, ADAM23, ITGB2, RB1, HDAC5, RASSF5, PIK3R2, PPP2R5E, MAPK14, LEF1, PPP2R5C, NFKBIA, LCP2, RHOH, STAT5B, PLCG1, ACTR3, CLDN9, TNFRSF1B
Column: pone.0107653.s009.xlsx-Supplementary_Table_5-Unnamed_13
Caption: **Table S5**  Pathway information. (XLSX)  Click here for additional data file

Genes (58): PPP2R5C, PRKAG2, BCL2, P2RY14, ITK, LCK, ITPR1, ARPC4, TNFRSF1B, NFATC1, NCOR2, LCP2, RXRA, LTA, SET, FGR, IRF1, MAPK10, SMARCA4, RAB8B, SYNGAP1, RPS6KA1, PRKAR1B, LEF1, GNG7, FASLG, KDELR2, CD28, DNAJB13, HDAC5, PIK3CD, PTCH2, PIK3R2, CD3G, ICOS, RAPGEF3, SYK, ARHGEF3, DIABLO, BCL2L1, SIRPA, PRKCH, PRKCZ, CD3D, CYFIP1, MAGI2, MAP4K4, RASSF5, CAMKK2, IL1RAP, AIP, CDC16, MAPKAPK2, RPS6KA2, GNA13, PPP2R5E, ITPKB, MAPK14
Column: pone.0107653.s009.xlsx-Supplementary_Table_5-Unnamed_14
Caption: **Table S5**  Pathway information. (XLSX)  Click here for additional data file

Paper: PMC4169571
